Paper: PMC13812700
Source: Rummagene, which extracts columns of genes from supplementary tables. Genes are given as human symbols even where the study used another organism, and not in the table's order.

Column: v1.xml-Table_2-Reference
Genes (9): RPS27 RPS25 RPS26 RPS28 RPS24 RPS29 RPS23 RPS21 RPS20
